Paper: PMC6028641
Source: Rummagene, which extracts columns of genes from supplementary tables. Genes are given as human symbols even where the study used another organism, and not in the table's order.

Column: 41467_2018_4985_MOESM4_ESM.xlsx-gene_lists-Gene_lists_for_selected_gene_signatures
Caption: the average expression of each signature, substracted by the aggregated expression of control gene sets**1**  Supplementary Data 1
Genes (184): IL1RN, HTRA1, IGF2BP3, TMEM91, MTMR3, HMGB2, BPI, CKAP4, GCA, TDRD9, KBTBD11, GADD45G, FMO5, CACNA2D4, ASGR1, SERPINB2, FOLR3, SHROOM1, AQP9, SLC22A15, PLA2G7, RAB11FIP5, TREM1, CATSPER1, S100P, PPARGC1A, CLEC4G, PTAFR, QPCT, IER3, MLKL, ELANE, CD14, F5, ITGAM, HPSE, HK2, NUAK2, VWF, BRSK1, FXYD6, DSC2, USP15, STX2, TSHZ3, MGST1, VSTM1, SCPEP1, ARHGAP24, VCAN, S1PR3, SLC22A16, S100A12, CLEC5A, MPO, CLEC4E, NLRP12, MEI1, GYPE, TMEM71, CCNY, ECHDC3, CSF3R, COLEC12, MSRB1, FAM13A, EIF4E3, LPAR1, AGAP3, TMEM158, OPLAH, KIAA0319L, SLC46A2, PDSS1, RNASE4, KCNJ15, QSOX1, TMEM205, ACSL1, LONRF3, CLEC4D, PGD, PODXL, ALDH1A1, SPOCK1, INPPL1, SGK1, CDA, DNAAF11, LIN7A, CTSA, RCBTB2, CREG1, JAG1, CD163, MT1F, ZNF20, F13A1, GK, CTSK, NSD3, STAB1, CMTM2, BST1, PCSK5, NPL, CHST13, TALDO1, CEBPD, BLVRB, RAB27A, NTSR1, METTL9, BNIP3L, SLC26A11, FBXL5, PHF21A, TOM1, S100A9, RPGR, RBMS2, VEGFA, PADI4, TMEM186, TNFRSF9, PSRC1, PROK2, NRG1, CCR1, EEPD1, S100A8, VNN2, KCNE3, SH3PXD2B, LRG1, MNDA, CYP27A1, NFE2, ME1, TAFA2, HOMER3, PELI2, WLS, SAT2, CAMSAP2, SLC16A5, HP, ATOH8, AFF2, MT1H, LAMB2, RNASE2, ANKRD33, PYGL, FRAT2, CPD, PLXDC2, TPST1, CD36, SLC44A1, LDLR, SMARCD3, F2RL1, MAPK13, PLCB1, MTARC1, APLP2, AMPD3, SLC2A3, CYP1B1, MEGF9, CRISPLD2, TMEM121B, DYSF, FBN2, ST6GALNAC3, DPYD, APBB3, NHS, CCL8, SYTL3, ABHD5, ANG, SLC22A4

Column: 41467_2018_4985_MOESM4_ESM.xlsx-gene_lists-Unnamed_2
Caption: the average expression of each signature, substracted by the aggregated expression of control gene sets**1**  Supplementary Data 1
Genes (67): GANC, PEX11A, BACH2, ABCF2, CD69, IL1R2, ID3, PKIB, PEA15, CD5, CD6, LYPD3, PTGS1, CD1E, FCRLB, TRIB2, COL9A2, ARHGAP26, ADAM8, EMP1, FBLN2, SMOX, EFNB1, PROCR, ATP1B1, PPP1R16A, OLFML2A, LRP1B, LAYN, TSGA10IP, ZNF469, CLEC10A, MYO1A, AK5, LAMP3, IL6R, DEPTOR, GALM, CRIP2, NCCRP1, CD2, RTN1, LRTM1, ARMCX1, MSLN, LGALS1, ETS2, CD207, CD1B, CST7, HACD1, ATP8B4, FCER1A, IL1R1, PTGFRN, CD1C, ENHO, CD200R1, PHETA1, CCND2, CDCP1, ARHGAP10, FCGR2B, APAF1, FZD2, MAP3K6, CACNA2D3

Column: 41467_2018_4985_MOESM4_ESM.xlsx-gene_lists-Unnamed_4
Caption: the average expression of each signature, substracted by the aggregated expression of control gene sets**1**  Supplementary Data 1
Genes (358): STX3, CLEC1A, RASGRP3, ASAP1, PPM1M, ETV6, SOBP, POLR1E, PLXNA1, MYLK, ISYNA1, LRRC1, PM20D2, CDCA7, EGLN2, SLC39A8, APOL2, TFDP1, HYAL3, RUSC1, CYP2E1, PDE4B, NET1, CHN2, CPNE3, RAB32, RSPH14, PTGES2, TDRD10, LIMA1, CD38, MPP3, AGPAT1, CLASP2, MSMO1, PHLDA3, CPVL, ARHGEF35, SRPK1, DENND2B, ZDHHC18, DNAJC15, PKP4, ITPR3, PATJ, ANXA6, BIK, CAPN12, AP3M2, HACD2, ZNF662, TRIB3, HPS5, ENO3, ERAP2, PNLDC1, KIT, SHE, BIVM, RCOR2, APOL3, SNX22, RPAP3, GRAMD2A, LONRF1, PLCD1, KDSR, ZNF366, AMY1B, CNFN, MCUR1, HOXA9, SLC9A9, GPER1, KLF8, TPMT, DISP1, NUP155, SLAMF8, CBL, PCBP4, MAGEE1, POLA2, RAB11A, ACTRT3, STRADB, EEIG1, NLRP4, UBE2C, PIK3CB, ZNF462, BLOC1S6, TRERF1, TOMM34, NDN, OSBP2, ID2, RAB30, TGM5, CLEC9A, GNAO1, VCAM1, SLCO5A1, SLC46A3, CAMP, MNS1, ACSL5, AIM2, CYB5R3, TLR3, TAP2, CASP2, HMGCS1, SDHA, CASP6, VOPP1, SMPDL3B, ZNF711, PLK2, CD226, PMPCB, MTRR, DCLRE1A, ERMP1, CTNNAL1, MYC, VPS37D, TMEM14A, ADSL, FHIP1B, AEN, FKBP1B, MCM10, RAB33A, NEDD4L, ERO1A, ZBED3, PTPN2, HMGA1, MTERF2, MATK, GYPC, PRKCZ, FRMD4A, OSBPL3, CTTNBP2NL, CARD10, PIGZ, PTPN22, NCALD, HLA-DOB, SLC2A5, GCSAM, TMEM97, DCAF13, AKAP6, ACTN1, THEM4, LMCD1, EPCAM, YEATS2, LYRM4, TSPOAP1, DPY19L2, ZNF215, TRAF5, RAB3IP, IRAK2, NT5C3B, PPM1H, DCTPP1, CCR9, NMNAT3, FUCA1, CTNND2, SLAMF7, WASF3, LZTFL1, CDC45, MIF, DHRS3, BCL6, VAV3, ARL5A, OAT, ADORA3, DLG3, ADAD2, BZW2, ARHGEF5, SLC44A1, DSE, PPIL1, CTAGE6, TLR10, GCLC, CCND1, PIPOX, CARM1, SH3RF2, ENPP1, FCRL6, DHCR24, SCML1, PCLAF, COL4A4, EIF6, KIF11, WDR33, UNG, PAFAH1B3, FZD5, MVB12B, KATNA1, MTREX, ST7, ZNF586, ROBO1, TSPAN2, DOCK7, CLSTN2, PARP3, TGM2, CPXM1, CSRP1, DBN1, LONP2, ENPP4, APH1A, SPRY2, TACSTD2, PAICS, SMO, CADM1, AMY1A, CD59, ADORA2B, NEGR1, HOXA5, RAB11FIP4, ACAT1, FAM149A, THBD, RAVER2, SNX13, KLRG1, BUD23, GSTP1, ASB2, KIF2A, EBPL, C1QBP, DPP4, CLDN12, SPIN3, TTF2, FLT3, ACP6, BEX3, SEPHS2, MCM4, MESP1, CLNK, CDH2, FARS2, PTCD2, ALOX15, ZNF232, SENP8, SMARCA5, ACP5, CTPS2, ENPP3, CDK6, RGS10, BATF3, LRRCC1, SLC66A1, SHTN1, TOX, WDR41, PLCH2, PSEN2, SLC16A9, PNMA1, MRPL18, CCDC62, FKBP14, SNX3, PTTG1, HSDL2, PLXNB1, VAC14, PTK2, SSPN, BTLA, CCDC74A, SLC39A12, NDUFS4, CLCN4, GOLIM4, FUT8, MMP25, HLA-DPB1, LRBA, ENOX1, FAH, GRAP2, GINS2, TMEM237, PPY, CFDP1, TRAK1, TSPAN33, TEX11, KIF16B, ZNF627, EIF5B, PAWR, GNAZ, SEMA4F, MACROH2A2, KLHL5, IDO2, NSMAF, MND1, RAB29, CCT2, FNBP1, TLCD3A, MYO1D, PPT1, SOX12, ADGRG6, ZNF417, APOL1, BCAR3, CAMK2D, PARVG, KLHL22, MARVELD3, AGGF1, PARM1, TAP1, EBNA1BP2, GPT2, IDO1, OSBPL9, CENPM, PLEKHA5, DESI2, HCN3, BMP1, GPRIN3, NIPSNAP1, ITPRIPL1, HDAC9, RAB7B

Column: 41467_2018_4985_MOESM4_ESM.xlsx-gene_lists-Unnamed_6
Caption: the average expression of each signature, substracted by the aggregated expression of control gene sets**1**  Supplementary Data 1
Genes (39): PPP1R11, SOWAHC, ERCC1, BAALC, TM9SF2, CYBA, PDXK, OSCAR, FTL, DAB2, UNC13D, MYO1F, MEI1, RASGRP4, MEGF9, VAMP4, IVNS1ABP, FCMR, IL10RB, GRK5, IKBKE, ADAM28, TOMM40L, ARAP3, RAB27A, RAB24, HOMER3, TNFAIP6, MUCL1, SYK, CDCP1, ARMC10, PPBP, IFNAR2, FAIM, CDK5RAP3, CLEC5A, TRPM2, GMPPA

Column: 41467_2018_4985_MOESM4_ESM.xlsx-gene_lists-Unnamed_8
Caption: the average expression of each signature, substracted by the aggregated expression of control gene sets**1**  Supplementary Data 1
Genes (102): HCAR3, ETV5, IL1R1, BHLHE40, PIGR, ATF3, CD1A, PEA15, CASQ1, MAP3K8, JAML, EPS8, OLR1, IL18BP, DTNA, CEACAM4, FBXO6, GEM, CCL22, TIPARP, CXCL11, LAMB3, AHR, SLC18A1, ZNF804A, IL1R2, C4orf33, CYSLTR2, TFCP2, FFAR3, ELAVL4, HFE, CD207, CLEC10A, GAB3, ETS2, OTUD1, GNAQ, SLC44A5, CACNA2D3, FCER1A, MMP13, HIC1, TMEM51, MSR1, NR4A2, CD1E, APAF1, TSEN34, GZF1, MS4A4E, IL18, VSIG4, P2RY13, SLC25A40, TMEM273, EBI3, FPR3, LAMP3, SGK1, DDX21, C1QB, PKIB, AREG, SCN4B, KLHL15, MS4A6E, LYPD3, STON2, ATP8B4, PTGS2, SMG6, C9orf72, KLF4, CLCN2, CD1D, IL1B, MRC1, CDCP1, C1QC, CDH23, IFNK, SMOX, FCGR2C, GIPR, C17orf107, RPGRIP1, CXCL10, PDCD1LG2, PLA1A, CD1B, GRIP1, ZNF469, CADM3, CELA2B, HBEGF, CCL3L3, HCAR2, ARHGAP22, CCL3, CLEC4F, CDH17

Column: 41467_2018_4985_MOESM4_ESM.xlsx-gene_lists-Unnamed_10
Caption: the average expression of each signature, substracted by the aggregated expression of control gene sets**1**  Supplementary Data 1
Genes (181): CALM3, FRMD4B, ERP44, CCL8, TCEAL9, CARD6, IL17RB, TNS1, AMDHD2, NUPR1, SPCS2, STEAP1B, PLEKHM2, CD163, KLF2, IGF1, HSD17B14, TEC, P2RY12, TNIK, SGTB, SLAMF6, GCH1, DENND11, SNX6, ITPR2, MYO10, TBC1D19, SLC38A7, RAB5C, TDRKH, SLC16A7, TRMT5, MAFB, IL10RB, CHDH, KANK2, MRO, ABCA1, C3AR1, ASPH, NPC1, SLC9A9, EMP1, FCHO2, FMO4, ATRN, RAB3IL1, FOLR2, FECH, ADAM9, ANXA4, LGMN, DISP1, GAL3ST4, EPB41L3, FUCA1, MGAT5, CCL3L1, GNPDA1, BBS4, TMEM147, IGSF10, AKR1A1, LACC1, RNF135, CEP72, CD63, RMDN3, GLMP, NFU1, SNX24, CNRIP1, TTYH3, RNF141, TMEM150B, TRIM47, ATP6V1C1, GPR34, GBGT1, PLXND1, CALU, ABCC5, GLUL, SCARB2, AP2A2, GSDMA, TIMP1, PDIA6, GRIN3A, SWAP70, CFH, CLN6, AHCY, TNS3, DOCK4, FCGRT, CHST13, ME1, ZNF438, VPS35L, PIGM, TMTC3, OGDH, AP1B1, FCGBP, SLC36A1, MS4A4A, RCN3, LILRB5, ID3, SLC35F6, NEU1, FKBP15, PLTP, ICAM2, FCER1G, NLN, MACF1, FCGR3A, C2, NXF3, HRH1, PAPSS2, SLC2A5, CMBL, CLTA, CDK5RAP2, CEPT1, NPC2, SIGLEC1, SELENOP, DNMT3A, ANGPTL4, MMP9, CCL2, CALML4, ALG9, CMKLR1, CD163L1, UACA, SLC46A1, BNC2, VSIG4, CRYBB1, ITGA9, GNPTAB, CELSR1, MYO5A, DYNLT3, STOM, KLHDC8B, UBXN8, APPL2, MERTK, TBC1D8B, KITLG, TCN2, ANOS1, IFT122, PVALB, ACRBP, BBS5, GALC, KCNMA1, COMT, THBD, WDFY3, ITGAV, NPL, SGMS1, STARD8, TLR1, FAM234B, SFXN2, APOE, MOB3C, SIGLEC7, VAT1, DNASE2, SLC40A1

Column: 41467_2018_4985_MOESM4_ESM.xlsx-gene_lists-Unnamed_12
Caption: the average expression of each signature, substracted by the aggregated expression of control gene sets**1**  Supplementary Data 1
Genes (171): PPP1R14A, CD1C, WDFY4, HSD11B1, MRC2, MAP1A, MYO1D, MELTF, FHL1, SLAMF7, ADD2, GPC4, KIF2A, FAIM2, ITGB8, DUSP4, P2RY10, NPR1, TP63, FGD5, FSCN1, FNBP1L, TLE1, KIAA1671, ST8SIA1, FCER1A, CYP4Z1, PPP1R16B, SMOC1, NCCRP1, DMPK, AKAP12, ZNF366, NAV1, NET1, CSF1, CH25H, ALDH1A2, TIPE3, EBI3, RAB15, APOD, CDR2L, GALNT12, ELFN1, ALCAM, CD226, CEP112, FAM110B, CD1E, CDH23, PHOSPHO1, TRAF1, AKAP5, CD1B, ADTRP, PALD1, LAMP3, ISYNA1, CRABP2, BIRC3, UBD, RUFY4, ZBTB46, ANO9, DENND2B, SLC16A9, CDH1, IL21R, IL1R1, PLEKHA5, LYPD3, TRABD2A, TNFRSF11A, MID2, WFS1, RAB33A, PPFIBP1, CLDN1, CPNE4, KLHL3, EHF, ZNF618, LIMCH1, SLC2A6, SLC18A2, VOPP1, CCL22, LRRK1, PDGFA, FGF9, GSTT1, SLC27A3, GP1BA, VASH1, CLC, SLC22A23, SLC7A2, CCL17, RHBDF1, RBMS2, DMWD, LIPG, LAMB1, IRF4, TMEM130, SLC9A7, RASGRP3, CD1A, HRH4, SEMA7A, ADAM19, FAM20A, CCR7, MSC, ADAM12, TRIP10, TVP23A, DHRS11, ADAMTS15, CCNA1, SCN11A, DSG2, PLA2G5, CAVIN3, SEL1L3, ESPNL, VARS1, ANKRD55, LHFPL6, MMP12, DIPK1A, FABP4, SLC1A2, COBLL1, ZMAT4, RHOF, CCDC85C, USP2, ZEB1, SLCO5A1, PALLD, NDRG2, BACE1, TMPRSS13, CNIH3, DOCK3, STXBP1, CCL19, ZDHHC18, H6PD, NCAPH, GALNT18, ADAM23, GIPC3, BATF3, CD83, CD200, TAL1, GOLGA8B, CALCRL, RAB30, PODXL, ALDH5A1, PLPP1, CTLA4, ASTN2, APOL4, ZNF827, RAP1GAP, IGSF3

Column: 41467_2018_4985_MOESM4_ESM.xlsx-gene_lists-Unnamed_14
Caption: the average expression of each signature, substracted by the aggregated expression of control gene sets**1**  Supplementary Data 1
Genes (141): ZNF711, SEZ6L, NETO1, SCN9A, LY9, ZNF827, ZFP30, FAM124B, KLK13, TNNT3, DENND1B, TLR3, HLA-DOA, POU2AF1, VOPP1, MIDEAS, TCEA3, PPP1R16B, LTB4R2, BANK1, RHEX, EFNB1, HDHD3, GLYATL2, ADCY3, HMX1, AUTS2, ATP2A3, DAPP1, NIPA1, PKP2, ENOX1, KLF9, TRABD2A, ASPHD2, CD24, IL2RG, DDT, SIT1, BASP1, ZNF567, TTN, PTTG2, KCNK6, SH3BP4, CLIC2, FLT3, SCHIP1, EEIG1, RIC3, H4C9, PLEKHG1, FAM169A, H2AC11, SNAI3, DENND5B, MAP3K14, GRAMD1C, MYEF2, CYP2E1, SUSD3, RAB30, HOXA9, BTN2A2, H2AC12, SLC7A1, PICK1, H2BC12, CCDC6, TNFRSF21, LRRC18, SAMD12, ELAPOR2, RASA4, TMEM231, CHST10, OR2A7, GPR18, ANO9, REPIN1, ZNF608, POFUT3, MCOLN2, IGFBP7, MICAL3, INF2, WDFY4, SLC9A7, HLA-DOB, FBXL8, PLEKHG7, CD5, TEX9, BACE2, GRAPL, OCIAD2, IRF4, DPP4, ITGAX, SINHCAF, NUP210, ARHGAP31, NUCKS1, KCNK17, NIPSNAP3B, SEL1L3, IDO2, SPDYE2, ILDR2, AUNIP, TSPYL5, IFNLR1, GPR157, CALCRL, SPINT1, SPIB, SNX20, UTS2B, RAB33A, TPD52, PLEKHA5, GAMT, AFF3, IL18R1, CIB2, ZNF512B, ZBTB46, ARHGEF5, CCDC141, CD200, CRACR2A, RAI2, EDN1, NAPSA, MOB3B, ZNF416, ANK3, ETS2, RPL12, TRABD, ECHDC2

Column: 41467_2018_4985_MOESM4_ESM.xlsx-gene_lists-Unnamed_16
Caption: the average expression of each signature, substracted by the aggregated expression of control gene sets**1**  Supplementary Data 1
Genes (423): IKBKE, NFE2L3, PELI1, AIM2, TMEM150B, SP100, CCL3, PRDM8, ACOX3, COXFA4L3, PNPT1, NT5C3A, ACSL1, PCNX1, IER3, LY6E, RNF149, CCM2L, CYRIA, SMCO4, CD83, TRIM56, SINHCAF, DUSP19, SMIM3, RHOU, HELZ2, TM4SF1, IL15, LIMK2, PTPRA, STAT5A, AIDA, PPP3CC, PVR, ZNFX1, GRAMD1A, RFTN1, TLNRD1, PARP14, HAPLN3, GCKR, ACOD1, TNIP3, RASSF4, IL10, SLC25A28, TRIM25, TENT2, NOCT, CASP3, WARS1, MYD88, DSE, CDC42EP2, PLAGL2, DYRK3, OASL, CXCL1, TMEM63B, LRG1, NINJ1, HIF1A, RNF144B, IL1RN, NECTIN2, MAFF, SNX10, TNFRSF9, UGCG, STEAP1, IFNB1, CXCL10, LILRB2, C17orf67, ARL5B, UBE2L6, IL1A, TRAF3IP2, MYH11, UBD, CARD16, FOSL1, SQOR, SAMD9, CDYL2, GSDME, GPR84, PPM1K, SOCS1, IL27, IFITM2, TNFSF10, ABTB2, CCM2, TNFRSF18, CASP1, F3, IFI6, C1R, GBP2, DESI1, ANTXR2, APOL1, FXYD6, STAT3, MAP1LC3A, KLF9, CHI3L2, P2RX4, RIGI, ABCA1, TRIM5, RSAD2, C11orf96, TNFAIP3, C5orf15, WTAP, SERPINB2, IFI44L, PFKFB3, G0S2, ADAMDEC1, IFIT5, SAMD9L, RAB24, RBCK1, CCL19, PSMB9, ITPKC, ETV7, NEDD4, XAF1, DYNLT1, MTF1, AK4, HERC5, PARP9, PNP, HAMP, TNFAIP2, RNF213, NUB1, ANKLE2, TP53INP2, MYO10, NBN, STX11, GJB2, GBP4, NCK2, DNAAF1, CCL5, ZC3H12A, DRAM1, CALHM6, STAT2, PDGFRL, IDO1, ACVR1B, SP140L, TNFAIP6, SLCO4A1, SERPINB8, CMTR1, SLC7A5, IFIH1, GTPBP2, NFKBIZ, RPS6KC1, STAT1, N4BP2L1, STOM, GYPC, ARHGEF11, IL15RA, BTG3, KYNU, DENND5A, SP110, CCL3L1, SLC39A14, USP18, HESX1, CNKSR3, ADORA2A, CD38, ISG15, IFITM1, SERPINB9, GRB10, STOML1, TBC1D24, CYP27B1, GBP5, ARHGAP24, TNIP1, IFIT3, NFKB1, ELL2, LGALS9B, EPSTI1, ETV3L, P2RX7, PHF11, OAS2, CDCA4, SPSB1, SDC4, IL4R, ZC3HAV1, RTP4, PNKD, MTHFS, TNFRSF6B, EXT1, TNFRSF4, NRP2, NIBAN1, TMEM54, PNRC1, CD80, TRADD, SERPINB1, CXCL8, LILRA3, ARID5A, PARP12, LTA, KCNJ2, DNAJB6, EIF2AK2, IRF9, LAMB3, TAP2, SHFL, HCK, NDP, CAMK1G, MIA3, HLA-F, ICAM1, C1QTNF1, NAMPT, APOBEC3G, CASP7, ST3GAL4, SLC8A3, STK24, TAP1, IFITM3, TDRD7, LRRFIP2, RIPK2, TNFAIP8, IL1B, CMPK2, ANO6, STEAP3, PSMA6, CDKN2B, MAP2K3, ANGPTL4, SPRED2, PGS1, CTNNBL1, MCOLN2, TNF, OAS3, PARP10, PLSCR1, AKT1S1, SAMD4A, YIPF4, PDE4B, SIGLEC1, LITAF, ZBTB17, RHBDF2, BATF, SLCO3A1, IL4I1, DDX60, HERC6, S100A3, MX1, GCH1, HES4, ZBTB32, TUBB6, RND1, PNMA2, ADGRE1, JAK2, PRELID1, SOD2, FBXL8, MT1A, SLAMF1, AKAP7, PDGFRA, GFPT2, OAS1, CKB, PDSS1, RTCB, MRPS24, FCAMR, HLA-DOB, DTX3L, ANKRD22, MEFV, SLAMF7, MOV10, LAP3, IFI44, IRF1, LYSMD2, DHX58, RETREG1, TNFRSF1B, PANX1, SSTR2, APOL2, DDX60L, SOCS3, DUSP5, TLR2, APOL6, TNIP2, ELMO2, TMEM217, MFSD2A, CCL3L3, PMAIP1, CCL20, FJX1, UBE2E1, SP140, IL36G, PTGS2, EHD1, TRIP10, SGPP2, EZH2, CKAP4, MAMLD1, TOR1B, SOCS2, CCL4L1, LILRA5, NABP1, PPA1, SLC41A2, MARCKS, CFB, SLC1A3, PTPN2, MLLT6, AMPD3, SBNO2, TNFSF13B, CYP4B1, VEGFA, SLFN5, XBP1, EBI3, PIM1, APOL3, CASP5, GBP1, CSRNP1, IFI27, TRIM22, SLC25A24, BAALC, ANKRD36B, MAP4K4, BASP1, IFI35, BATF3, PSMB8, SPHK1, MAP3K8, ADAR, CD48, NLRC5, DIRAS3, PI4K2B, MICALL1, IL2RA, CFLAR, RAB12, ETV3, TLR6, TUBB2A, ISG20, SLC31A2, CASP4, MT2A, IFIT1, GPR132, IL6, RHEBL1, PTGIR, PTX3, MYO1B, MX2, IRF7, PSMA3, APOBEC3F, SERPING1, TRAF1, PML, PTPN1, PTPRJ, BIRC2, LMNB1, FBXO44, TRANK1, CLIP1, B4GALT5, NFKB2
